Gene lists read by software from the paper's tables and supplementary files (Rummagene). Names were converted to human gene symbols, whatever the organism studied; row order is not kept.

Genes (7): ESRP2 ITGA4 TJP2 MARVELD2 KRTCAP3 ATP8B2 VIM
Column: sj-docx-1-sci-10.1177_00368504251370988.docx-0-12_Positive_correlation_pairs_1

Genes (10): MARVELD2 CRB3 MAL2 CDC50B C6orf132 SACK1H CDCP1 ST14 LAD1 EPCAM
Column: sj-docx-1-sci-10.1177_00368504251370988.docx-1-Gene

Genes (11): CMTM4 EPCAM PRKCZ ENTPD2 CRB3 SACK1F LLGL2 PPL OVOL1 CDH3 DSP
Column: sj-docx-1-sci-10.1177_00368504251370988.docx-2-Gene

Genes (14): CDCP1 ESRP2 ATP8B2 EPCAM C6orf132 MAL2 TJP2 LAD1 CRB3 ITGA4 MARVELD2 CDH3 CMTM4 LLGL2
Column: sj-docx-1-sci-10.1177_00368504251370988.docx-4-Positive_correlation_pairs_1

Genes (16): CDC50B OVOL1 SACK1F SACK1H LAD1 DSP EPCAM CMTM4 PRKCZ ENTPD2 MAL2 LLGL2 PPL ST14 ESRP2 CDCP1
Column: sj-docx-1-sci-10.1177_00368504251370988.docx-5-Gene

Paper: PMC12365458
